Paper: PMC10748544
Gene lists read by software from the paper's tables and supplementary files (Rummagene). Names were converted to human gene symbols, whatever the organism studied; row order is not kept.

Column: sj-xlsx-2-tar-10.1177_17534666231217798.xls-Sheet1-Symbol
Caption: sj-xlsx-2-tar-10.1177_17534666231217798 – Supplemental material for A diagnostic model for distinguishing between active tuberculosis and latent tuberculosis infection based on the blood expression profiles of autophagy-related genes  Click here for additional data file
Genes (221): ATIC, ATG13, RB1CC1, LAMP2, BECN1, BNIP1, ULK2, FAS, FADD, RAB1A, PINK1, TNFSF10, MTOR, ATG2A, WDFY3, KIF5B, MAPK1, RUBCN, NLRC4, AMBRA1, NAMPT, HGS, GAA, CCR2, CCL2, CD46, MTMR14, CTSB, ST13, HSPB8, FOXO3, ATG4D, FOS, PPP1R15A, SIRT1, ATF4, DAPK1, ITGA3, EIF2AK3, WDR45B, RHEB, ITPR1, CLN3, TP53, NFKB1, TUSC1, FKBP1A, MAP1LC3B, ATG3, RAB24, DLC1, MLST8, RAF1, GOPC, RAB33B, PIK3C3, CXCR4, VAMP7, NKX2-3, CASP8, RAB7A, SQSTM1, ARSA, VAMP3, PIK3R4, CASP4, ATG4C, NPC1, ATG12, USP10, LAMP1, HSP90AB1, WDR45, ZFYVE1, HDAC1, DNAJB1, EEF2, IKBKE, IL24, ERO1A, HDAC6, PTEN, STK11, CX3CL1, TBK1, SPNS1, TP73, IKBKB, SPHK1, ULK1, GAPDH, SIRT2, BAG3, RAB5A, PEX3, CAPNS1, CANX, PRKCD, CASP3, EIF4EBP1, CASP1, BNIP3L, NRG1, ATG4A, GRID1, CALCOCO2, SUPT20H, EIF4G1, ATG14, GABARAPL1, CAPN1, PEX14, BIRC5, ATF6, GABARAP, CFLAR, TP63, SERPINA1, VEGFA, CDKN2A, TP53INP2, ERBB2, GNAI3, P4HB, CAPN2, MAPK9, EIF2AK2, ATG5, PELP1, GRID2, EDEM1, PRKCQ, RELA, ARNT, MAPK8, EGFR, PTK6, WIPI2, ATG16L1, DAPK2, MAP1LC3C, TMEM74, NRG2, DDIT3, NFE2L2, PRKAR1A, ULK3, TM9SF1, SESN2, APOL1, SAR1A, CDKN1B, ATG101, PEA15, IRGM, MBTPS2, GABARAPL2, HSPA8, NAF1, UVRAG, CAMKK2, NRG3, CDKN1A, TSC1, MYC, ATG10, PARP1, RAB11A, MAP2K7, RB1, ITGB4, TSC2, ITGA6, SH3GLB1, WIPI1, HSPA5, BCL2, PRKAB1, EIF2S1, ATG4B, VMP1, FOXO1, FKBP1B, MAPK8IP1, CTSL, CHMP4B, BCL2L1, NCKAP1, RAC1, ARSB, CAPN10, NBR1, ATG16L2, ITGB1, RGS19, EEF2K, RACK1, BID, MAP1LC3A, BIRC6, ATG2B, DIRAS3, KLHL24, DNAJB9, CTSD, PRKN, MAPK3, ERN1, BAX, BAK1, RPS6KB1, CHMP2B, IFNG, ATG9A, RPTOR, ATG7, BNIP3, ATG9B, HIF1A, BAG1, DRAM1
